Source: Rummagene, which extracts columns of genes from supplementary tables. Genes are given as human symbols even where the study used another organism, and not in the table's order.

Genes (32): OTUD6B JOSD1 USP6 USP45 UCHL3 OTUD1 USP19 OTUD3 UCHL5 OTUB1 USP4 USP28 USP21 OTUD6A JOSD2 USP35 USP15 USP36 STAMBPL1 UCHL1 BAP1 USP5 USP7 USP11 USP30 USP25 USP16 USP2 OTUB2 USP8 CYLD USP20
Column: CTM2-14-e1648-s001.docx-2-Deubiquitinase

Paper: PMC11007818
